Gene lists read by software from the paper's tables and supplementary files (Rummagene). Names were converted to human gene symbols, whatever the organism studied; row order is not kept.

Genes (7): NR1I2, GSS, ABCB1, CAT, ACTB, GPX1, SOD2
Column: antioxidants-14-00474.nxml-Table_2-Genes

Paper: PMC12024012
